Paper: PMC3394201
Gene lists read by software from the paper's tables and supplementary files (Rummagene). Names were converted to human gene symbols, whatever the organism studied; row order is not kept.

Column: ppat.1002766.s001.xls-ribosomal_protein_s-Unnamed_0
Caption: ribosomal proteins, translation initiation factors, cyclin, cyclin-dependent kinases, and cell division cycle-related genes (see **Dataset S1**)  Meta-analysis Excel file supplementary to Figure 6 . (Sheet 1: Tai et al. 2009) The published complete screen result of the functional genomic siRNA screen. We used this data for meta-analysis and evaluation of the effects of knockdowns of specific gene categories individually. The overall effect on HCV level of each siRNA treatment is indicated as Mean Z score luciferase; on cell survival, Mean Z score CellTiterGlo. (Sheet 2: ribosomal protein s) Over 80% of siRNAs targeting small subunit ribosomal proteins significantly reduced Mean Z score luciferase, meanwhile their effects on cell survival are negligible. (Sheet 3: ribosomal protein l) For large subunit ribosomal protein, less than 10% of siRNAs show significant inhibitory effect on HCV. (Sheet 4: EIF1) (Sheet 5: EIF2)(Sheet 6: EIF3)(Sheet 7: EIF4)(Sheet 8: EIF4)(Sheet 9: EIF4)(Sheet 10: EIF5)(Sheet 11: Cyclin)(Sheet 12: CDK)(Sheet 12: Cell division cycle)(Sheet 12: Known factors) For genes encoding subunits of eukaryotic translation factor 1–5, cyclin, CDK, CDC or other factors known to be involved in HCV cycle, less than 25% of siRNAs targeting the aforementioned categories show significant inhibitory effect on HCV. Such contrast highlights the unique role of small subunit ribosomal protein in HCV replication.(XLS)  Click here for additional data file
Genes (34): RPS10 RPS11 RPS12 RPS13 RPS14 RPS15 RPS15A RPS16 RPS17 RPS18 RPS19 RPS2 RPS20 RPS21 RPS23 RPS24 RPS25 RPS26 RPS27 RPS27A RPS27L RPS28 RPS29 RPS3 RPS3A RPS4X RPS4Y1 RPS4Y2 RPS5 RPS6 RPS7 RPS8 RPS9 RPSA

Column: ppat.1002766.s001.xls-ribosomal_protein_l-Unnamed_0
Genes (53): RPL10 RPL10A RPL10L RPL11 RPL12 RPL13 RPL13A RPL14 RPL15 RPL17 RPL18 RPL18A RPL19 RPL21 RPL22 RPL22L1 RPL23 RPL23A RPL24 RPL26 RPL26L1 RPL27 RPL27A RPL28 RPL29 RPL3 RPL30 RPL31 RPL32 RPL34 RPL35 RPL35A RPL36 RPL36A RPL36AL RPL37 RPL37A RPL38 RPL39 RPL39L RPL3L RPL4 RPL41 RPL5 RPL6 RPL7 RPL7A RPL7L1 RPL8 RPL9 RPLP0 RPLP1 RPLP2

Column: ppat.1002766.s001.xls-EIF2-Unnamed_0
Genes (13): AGO1 AGO2 AGO3 AGO4 EIF2A EIF2B1 EIF2B2 EIF2B3 EIF2B4 EIF2B5 EIF2S1 EIF2S2 EIF2S3

Column: ppat.1002766.s001.xls-EIF3-Unnamed_0
Genes (12): EIF3A EIF3B EIF3C EIF3D EIF3E EIF3F EIF3G EIF3H EIF3I EIF3J EIF3K EIF3L

Column: ppat.1002766.s001.xls-EIF4-Unnamed_0
Genes (11): EIF4A1 EIF4A2 EIF4A3 EIF4B EIF4E EIF4E1B EIF4E2 EIF4G1 EIF4G2 EIF4G3 EIF4H

Column: ppat.1002766.s001.xls-Cyclin-Unnamed_0
Genes (26): CCNA1 CCNA2 CCNB1 CCNB2 CCNB3 CCNC CCND1 CCND2 CCND3 CCNE1 CCNE2 CCNF CCNG1 CCNG2 CCNH CCNI CCNJ CCNJL CCNK CCNL1 CCNL2 CCNO CCNT1 CCNT2 CCNY CCNYL1

Column: ppat.1002766.s001.xls-CDK-Unnamed_0
Genes (17): CDK10 CDK2 CDK3 CDK4 CDK5 CDK5R1 CDK5R2 CDK6 CDK7 CDK8 CDK9 CDKL1 CDKL2 CDKL3 CDKL4 CDKL5 CINP

Column: ppat.1002766.s001.xls-Cell_division_cycle-Unnamed_0
Genes (35): CCAR1 CDC123 CDC14A CDC14B CDC14C CDC16 CDC20 CDC20B CDC23 CDC25A CDC25B CDC25C CDC26 CDC27 CDC34 CDC37 CDC37L1 CDC40 CDC42 CDC45 CDC5L CDC6 CDC7 CDC73 CDCA2 CDCA3 CDCA4 CDCA5 CDCA7 CDCA7L CDCA8 CDK11A CDK11B CDK13 CDK19

Column: ppat.1002766.s001.xls-Known_factors-Unnamed_2
Genes (58): HNRNPA0 HNRNPA1 HNRNPA2B1 HNRNPA3 HNRNPAB HNRNPC HNRNPCL1 HNRNPD HNRNPDL HNRNPF HNRNPH1 HNRNPH2 HNRNPH3 HNRNPK HNRNPL HNRNPLL HNRNPM HNRNPR HNRNPU HNRNPUL1 LRR1 PABPC1 PABPC3 PABPC4 PABPC5 PABPN1 PCBP1 PCBP2 PCBP3 PCBP4 PPIA PPIAL4A PPIB PPIC PPID PPIE PPIF PPIG PPIL1 PPIL2 PPIL3 PPIL4 PPIL6 PTBP1 PTBP2 RBMXL2 SNRNP70 SNRPA SNRPA1 SNRPB SNRPB2 SNRPC SNRPD1 SNRPD2 SNRPD3 SNRPE SNRPN SSB
